Paper: PMC5628907
Gene lists read by software from the paper's tables and supplementary files (Rummagene). Names were converted to human gene symbols, whatever the organism studied; row order is not kept.

Column: pone.0185940.s003.doc-0-CD_marker
Caption: malignant B cells consistently expressed high levels of cell surface CD37, CD48 and CD40 (**S3 Table**)  Immunophenotyping of CLL malignant B cells.(DOC)  Click here for additional data file
Genes (12): FCER2, CD19, CD38, SPN, CD48, SLAMF1, CD180, CD40, CD22, CD37, FAS, CD5
